Gene lists read by software from the paper's tables and supplementary files (Rummagene). Names were converted to human gene symbols, whatever the organism studied; row order is not kept.

Genes (23): BCL3, CCL2, CCL4, CCND2, CCR2, CD40, CISH, CSF1, CXCL2, DPYS, FOS, IL6, ITGAM, ITGB7, MAPK13, MMP9, NOD2, OSM, PTGS2, SOCS3, TLR3, TNF, TNFSF14
Column: v1.xml-Table_2-Conserved_Genes

Paper: PMC13612020
